Paper: PMC5382363
Source: Rummagene, which extracts columns of genes from supplementary tables. Genes are given as human symbols even where the study used another organism, and not in the table's order.

Column: 13073_2017_419_MOESM7_ESM.xlsx-DMRs-oralcavity-name
Caption: (Additional files 4 and 5) and in each stratified organ group (Additional files 6, **7**)  Differentially methylated regions in oral cavity. (XLSX 171 kb)
Genes (731): LIMD2, HOXB2, MEIS1, GALR3, CDX2, RASSF1, ESRRG, CADM3, ZSCAN30, SND1, GLS2, YDJC, PRDM6, PTP4A2, CD6, WNT5B, ADARB2, STAT5A, COL6A5, ZCCHC7, TGFB1I1, SGK1, BOLA1, MAP3K11, PRR18, HIF3A, MAST4, KLHDC4, FAM229A, EDNRB, CAPS2, LRRC58, TRIM56, NFASC, OR9Q2, SIX2, ODAD1, NAALADL2, KCNK2, TRIM15, H3C3, PATZ1, PCDH20, BBS2, TPO, SYTL1, VIPR2, KCNS1, ZNF571, LAMB1, TMEM209, CCDC126, CPE, KLHL17, ZNF732, SLC38A2, TM4SF19, EPB41, ZNF827, SOX30, GLRX3, CEP41, EPHX3, PCLO, GLP2R, NRARP, TNXB, AGAP3, ISL2, KLF11, FGR, ZFR2, DCC, PRKG2, HSP90AA1, POU2AF2, GALM, NRN1, ZNF682, BCAS4, PRRT4, KSR2, TRA2B, GASK1B, KCNQ1, SH3PXD2A, FAM184B, ZC3H7A, NEFH, SERINC4, UNC13C, OSBPL6, SYMPK, PTHLH, ZNF713, PLCG2, CDH18, NRIP3, ZFP69B, ZNF518B, SHTN1, MARK1, KCNA10, ERRFI1, NR2E1, SERPINB5, IRX5, CAMSAP1, RBFOX3, LUC7L, FHIT, FAAP20, CDK5R1, FBXL8, SLC6A4, ZNF44, DLL3, SLC26A5, FAM76A, SRRM2, BMP8B, HPDL, VMO1, SUSD4, CHGA, DNLZ, MFAP1, RSPH4A, TMEM263, L3MBTL1, PON3, HLTF, NLRP6, RNF32, INPP5F, AGPAT1, HOXA3, SARS2, KRTAP6-3, FGFBP2, OR6S1, CBX4, FOXRED2, ZNF419, RUFY1, FGFR2, AIP, C8orf82, UNC80, DUSP4, KAZN, HK1, LMNB2, ZNF563, ZNF790, GFRA1, CELSR3, BHLHE40, RINL, MOCS1, MYOT, HNRNPF, ZNF541, GPR25, GPR150, BTN3A2, ACKR1, ZNF808, IQANK1, GIPC2, GIMAP8, MRPS33, CCL2, BRD4, RXRG, CLSTN2, NCAM1, NFIB, ACSS3, IGFBP1, CCDC88C, ADH1C, CA9, ZNF773, CDH23, FSCN1, POU4F1, FBLN2, CALCA, ARFGAP3, THBS2, PIEZO2, MC5R, PTPRN2, ADGRA1, CEP131, ZNF230, CPD, YPEL1, SOST, BORCS7, IRX3, PKDREJ, FNDC10, TAS2R16, CPEB1, SDF4, ASCL2, NEK3, SPHK1, CCK, PKD2L1, ELMOD1, PPP1R13L, RGS9BP, C2, NRXN1, HDAC4, SP9, CTNND2, NPS, TBC1D5, PRICKLE2, ARSB, CYP2F1, TASOR, NEK11, MKX, ADH1B, NFYB, ZNF235, RGS14, FARP1, SBSPON, TAF7, DDX18, LTF, TEX29, OCA2, EIPR1, DNAH6, PHRF1, NLRP3, FOXE3, RAB11FIP3, CADM1, MYT1L, MED31, FZD8, CTNS, KCNK9, MESP2, LRRK2, MDGA1, GREM2, KCNE4, RTP5, PODXL2, PYGO1, ZNF234, ADGRD2, SLITRK3, RXFP3, LIX1, TRIM55, TOGARAM1, ZNF329, TACR1, NKX2-1, ME3, DDAH2, SSU72, ANKRD55, ZNF581, OPALIN, PHAX, MAFF, CXCL17, ADCY4, SRD5A1, MYLK, LILRB1, B3GALT4, ZNHIT3, CLEC3B, ORMDL3, NES, FZD2, RPL31, PCDHGA8, FAM43A, AMPD3, BOLA2, SPRED3, FAM204A, C10orf90, DLL1, ZNF879, COMMD3-BMI1, COL5A2, CILP2, TRIM71, SYT6, VARS1, KCNJ12, TAS2R40, NSD1, CEND1, ACTN3, FLAD1, SLC19A1, LIPE, STK11, IRF8, TRAPPC9, RASIP1, NEURL2, CDIN1, MYL1, HLA-B, SLC12A7, TFEC, TNFRSF1B, SNX32, MBNL2, GPR19, GLI3, SPAM1, GRM1, SMARCD2, ARMH3, GALNT9, MBD6, ZNF395, SORCS2, LAMC3, DERL3, LHFPL3, PLEKHA6, PGBD1, KRTAP8-1, PLAGL1, H2BC12, MMP16, WNT9A, HOXD8, ALG10, GAD2, PGGT1B, ALX4, OTUD7A, CIT, PLEKHG4, MYOF, EDAR, KLF15, GAREM2, ZNF628, TRHDE, FOXC1, PNPLA8, CHFR, SPECC1L, HSPB6, MAN2B1, RUVBL1, ST8SIA4, ZFPM1, IRAK3, TRIM26, E2F8, ALKAL2, RASL11B, SCYL1, PARD3, FOXK2, TBX3, MPDU1, PLEKHN1, SYNGR3, CCND1, TMEM18, FHL2, DRC4, CALB1, SMIM22, NFE2L1, ARHGAP39, TGM2, ZNF420, ZNF280D, MINDY1, DIP2C, EDARADD, NTSR1, SHISAL2A, GALNS, FKBP4, ZNF678, TCF21, SLC67A1, RHBDD1, ZNF772, GABRG3, SORBS2, POU2AF1, TULP1, SLC1A2, MKNK1, GNG7, COX6A2, SMC1B, CDC42EP5, FRMD4B, TOP1MT, HIF1AN, ZFTA, BCL2L10, DNAI3, HEPACAM, HK2, BARHL2, SFRP2, CACNA1S, OR4D6, PITX2, CALCR, CRYBG2, RNF39, ZNF750, KLHL35, EIF2B3, UCHL1, PI4K2A, RPLP1, GDNF, CDH8, IFFO1, ADNP, MYH14, MAJIN, MMADHC, SCAND3, EPHB3, SPDYA, TLX2, SLC6A20, ZNF331, ACVR1C, CCDC177, SLC5A2, DNTT, DISP1, TOR4A, LRFN4, BEND4, PKP3, TRIP13, R3HCC1L, ZNF213, LGALS2, MSLN, DMRTA2, CNTN4, ZNF587, SPON2, MSX2, MROH5, HMGN4, SHOC1, SPO11, VPS29, ALDH1A2, CALML5, VSTM2B, SLC60A1, TSNARE1, NPR1, LHX1, KLHL21, RPTOR, NODAL, KIAA2012, FZD5, GLRA3, ZNF214, CCDC85C, GJC2, RAI1, ZNF471, TDRD10, TET1, CCDC198, CCNI2, MICAL3, CDH11, INSIG1, ZNF667, SEL1L2, CYP26B1, RTEL1, SLC9B2, KRT222, MNMIP1, A3GALT2, EPHB2, ABLIM1, OLFM3, BTF3, PFKP, SIK1, PIP, GPT, IL17C, PRDM16, SLC52A3, TRIM27, ATXN10, ZNF615, KNDC1, ATG9B, GAS2, RNF212, ZNF793, SLC16A3, MRC2, FAM110D, TBC1D16, ODC1, CCDC63, AKAP10, TTN, TBX10, SLC51A, EZH1, TYW2, ZFPM2, SOBP, IRF2BP1, STMN1, GPR135, CAMKK2, ZNF222, TUBG2, MAPK8IP3, ADRA1A, ALKBH3, CCDC39, PLLP, GRAMD4, ZNF239, KLF6, DDX25, ZSCAN5A, MMP17, POM121L2, PCGF3, CBS, IL4I1, OTUB1, BRME1, INA, XKR5, SLC6A1, PRR5, PRDM13, RRP1B, LRRC14, MAP3K13, NKPD1, LRRC27, DGKG, SCN7A, ANKRD53, MRGPRE, ZNF440, OXT, TCF24, ANP32B, ABTB1, GPC6, SNAP91, SHCBP1L, PLXNA4, CYP1B1, GPX5, PNMA8B, TBC1D17, DENND3, LRIF1, WNT5A, GC, SSC5D, ATL3, OLA1, LMOD1, KRTAP11-1, ADGB, HENMT1, EMP2, SLC26A4, XIRP2, PNLDC1, RPP25, TCEA2, SP3, EDIL3, SEH1L, REEP3, FAM217B, RPA2, KCNV1, TTYH3, OXA1L, MUC6, FADS2, C10orf88, SLC29A1, GRK5, STXBP5L, BRD9, TCP11, CSNK1D, ABO, ACVRL1, SDK1, IRX4, ACTN2, BMERB1, INHBA, AFP, SLC39A4, VNN1, KCNK18, MGA, OPLAH, SLC9A1, DNAJC6, COL23A1, LMO3, PAQR9, CLSTN1, GPC2, GALR1, ZYG11A, EGR2, F12, FOXK1, DLEC1, KRTAP21-1, MPIG6B, LCK, WBP2NL, SH3BP2, CACNB4, ELOVL1, PNMA1, TXLNB, EFHD1, C12orf56, CYP26C1, HHEX, OSR2, C12orf42, LHX6, IL12RB2, ESYT3, CD248, NTN1, FRAT1, LHX4, ZNF304, MYO15B, GPR88, ZNF319, JAKMIP3, BCAN, STK3, HMX2, SYT8, LRRC10B, NDN, MZF1, BIN1, MEX3D, CPM, SKOR1, RPS6KA2, TMEM144, MEI1, ZKSCAN4, OR5V1, CYP27B1, PIWIL2, SMLR1, YOD1, B3GALNT1, NOTCH1, KCNJ6, TCERG1L, UBE3C, ZNF112, PER3, CDC14B, PDE4D, BTBD3, ARHGEF10, LTB4R, KCNIP4, EXTL3, SERTM1, ACADL, PROCA1, RIPK4, CIDEC, KCNQ5, APOL6, TSPAN9, D2HGDH, CBX8, KBTBD12, TCIRG1, GPR85, PRB4, ANKRD29, ZNF134, ZFR, RBM4B, MEIOC, RAB40C, MC1R

Column: 13073_2017_419_MOESM4_ESM.xlsx-hypomethylated_DMRs_min3CpGs-name
Caption: using the DMRcate package (see Methods for details) in the whole dataset (Additional files **4**)  Hypomethylated regions. (XLSX 372 kb)
Genes (1693): COL18A1, CDHR5, NFYB, LRPAP1, OSCP1, SP9, ATP1A2, CYB561, EIPR1, NDUFS4, MBD1, GATM, TRIM41, ZNF280B, CPD, CMSS1, TPPP, PTDSS2, RASL11B, EHBP1L1, STK3, PDPK1, ATG9B, HFE, CALHM6, DBX2, TTYH3, MIER2, ISYNA1, ZNF574, DTD1, ERGIC3, HIF3A, RASA3, NOS2, LRRC14, TMEM121, HINT1, ELP6, AGAP1, ASAH1, C2CD4B, GRIA1, MCM2, ANKS3, COX6A2, CYP2D6, TMEM184A, PHETA2, AKT1, SLC6A4, RPUSD1, SLC39A4, DRC4, PRXL2B, SLC25A22, SOX30, TSSC4, OSBPL6, ANAPC13, STC2, ENGASE, SP3, KATNBL1, SNX32, POLR2L, COCH, DNLZ, TRIM56, PRDM14, PPP2R2A, GPR88, RNF123, TRA2B, SMIM12, HLA-DOA, ERICH1, MKNK1, TMEM64, PTBP1, DDX28, ZNF628, CLN8, CCDC126, RPL17, RAMP2, LIPE, CASP8, ADAMTS2, ALDH1A2, ATP4B, ATP2B4, FOSL1, ZNF239, ANKRD13B, SLC16A11, CPE, MAP7D1, PLEC, C12orf56, ZYG11A, IGF2BP3, GPR25, PATZ1, HOXA6, FUT3, KCNJ12, NUMBL, SERINC4, TBC1D17, CAMK2G, DAXX, ZEB2, TPBG, MTUS1, ALKAL2, A3GALT2, COL5A1, TH, PROCA1, EDAR, SPO11, BMF, SLC1A2, FZD5, KIAA0930, POU2AF2, TMEM18, ISLR2, CCM2, ADCY1, CORO7, ZNF662, RHBDD1, ACOX1, REX1BD, TGIF2, NTN1, BTF3, CHTOP, ARHGAP39, TET3, MRPS18B, NEMF, ITPKB, PUM2, BRPF3, PPP1R3G, CFAP45, MYCBPAP, SUSD1, SACK1A, C2, FRMD4B, NCR3, P2RY1, PITPNM2, DNA2, GM2A, GGTA1, TCHH, SHISAL2A, ASB10, SEL1L3, SLC19A1, SYNGR3, AMOTL2, OSBPL5, NAPG, RBM15B, TFF1, BANF2, TMEM263, STEAP1, SIX2, IFT88, LIMS2, OAF, STAT5A, DIPK2A, MEX3D, MSLN, EPGN, C3orf52, PTPRA, CAPN1, SGCA, NR2E1, DYNC2I2, C3orf80, PGAP4, ICA1, MLPH, HIF1AN, BOLA1, LAMP1, PROM2, PRR35, AOPEP, ARFGAP3, FZD2, HLA-E, SLC66A1, CYP27C1, RHBG, RTBDN, GPX7, TMEM129, EVX1, CAPG, FBXW5, PLEKHG4, EDF1, ADAM29, TLR3, P3H2, NCOR2, TEX22, CHEK1, MRPS15, NCR2, KCNH4, MED24, MOB2, BCKDK, C9orf152, JAK2, SH3BP4, SMAD3, CYP2F1, RCC2, ESPNL, MLLT6, NES, BTBD6, MADD, KLHDC7B, NOL8, SPICE1, CYP1B1, B3GNT7, TBX2, ADGRA2, YDJC, CPEB1, TBCD, DPF3, BMAL1, GALC, DUSP14, RGCC, MYO15B, ITGB6, ACTN2, LFNG, NRARP, DCHS1, CYP2W1, C18orf54, LHX4, KLHL40, ONECUT1, ANKFY1, IL20RA, SERPINA1, CNOT7, CCDC183, NRIP3, MESP2, NEUROG1, CDC25C, NUP42, PKD1, LEPROT, FOXE1, KLHL21, SSBP4, BOLA2, SLC25A33, GAS2L1, SLC25A37, CYP2E1, WNT3A, AGRN, MST1R, ANKRD22, CACNG4, CNOT1, OXLD1, STK32C, KLF2, ATP1A1, EXPH5, XKR5, TXNL4A, HPCAL4, PLGLB2, ATP9B, BCAN, PDE6B, PDLIM2, PKMYT1, RDH5, ZFR, DGKQ, LAMB1, TBC1D24, ADGRD2, SIPA1, YPEL1, NACC1, NFATC3, TAOK2, PTPN18, SLC6A11, CALML5, TBC1D16, FLOT2, TUBB, EZR, METTL15, GPR180, MZF1, SLC1A5, OXA1L, LCK, SPEF1, IGF2BP1, PRDM16, CLDN10, LDHC, ADRM1, KCNC3, ZFHX3, JAML, RASGEF1A, C1orf216, SIM2, DOCK10, ACSF3, CSPG4, COL11A2, RNF157, USP44, PCGF3, ITGAX, BABAM2, PER3, KCNT1, ROR1, MYH14, PDIA5, OTUB1, CILP2, CDC42EP5, ISL2, CD37, UBE2Q1, ELOVL3, PUF60, MEST, FHIP2B, LRRC75A, CA9, FIGNL2, TMEM40, LYN, PLEKHG6, CDC42EP4, GALNT9, FURIN, EHMT2, FAM110D, ZGPAT, PDXDC1, TIMM50, ARRDC2, EBF3, SLC6A1, CRACDL, AIP, ZFPM1, NUP210, MUC6, HAUS5, DNAH1, ROBO1, C2CD4D, CEP170B, BCL11B, TAP2, ATP8B2, NR4A2, NOTO, SLC37A4, LTB4R, CLIC1, TFAP2C, DAG1, STING1, WRAP73, GAK, STK11, EMP3, SMAD2, TNFAIP2, MLN, POLR2A, TMPRSS3, GRAMD4, RIN2, FKBP4, NXN, NMU, CLDN6, MUC1, L3MBTL1, ZC3H12A, TCF25, SETD2, DDX39B, RLBP1, JSRP1, TBX10, TMEM171, MFAP1, MGA, GIMAP8, TEX12, FLII, SPG7, SMARCA4, SSRP1, HSD17B8, TK1, THBS2, STUB1, SOX8, GAPDH, SLC10A4, REEP1, PROSER2, B4GALNT1, MMP17, IRF2BP1, SOHLH1, TMEM97, PPP3CC, NOP14, STAT3, ZNF678, SKAP1, CSPG5, CRYBG2, PCLO, NCAPD3, LRRC34, ISG15, TAS2R38, DNAJB6, TMC8, SHE, PALMD, GPR37, SMOC2, MSI2, BCL2, S100A13, ATL3, SDCBP2, RFX2, RPP25, GRID1, PLCH2, TLNRD1, CPM, MCRIP1, FBXW11, CTTN, WNK4, TCP11, NSMCE4A, APBA2, ABHD15, KLF15, TCF19, GJA3, DLL4, TPM4, SFN, RGS14, CASP9, HDAC4, HK1, PCDHGA1, CARHSP1, PRKAR1B, SCIN, B3GNT6, CFAP52, LHX6, KRT19, TP73, JUP, NGFR, CASR, MIXL1, RIPPLY2, PGCKA1, SLC17A7, ARID1B, CBX2, TRABD, ANKRD65, FGF21, CDC42SE1, CENPT, QKI, TAL1, SLC9A1, SARM1, C6orf15, RNF32, TANGO2, SLC6A18, SCYL1, AIFM3, SLIT3, TCF24, D2HGDH, INPP5F, TFDP1, SPTBN4, LYPD5, AFF3, NOL6, MINPP1, CPXM1, GIGYF1, POMGNT2, NKX6-2, CD164L2, TOR4A, PCBP3, LRFN4, IL12RB2, COMMD3-BMI1, HAAO, PSG9, OPLAH, GNG4, RAB40C, SPRED3, TBC1D14, TOLLIP, CTNS, P2RX3, H2BC12, TASOR, NHERF1, ZNF214, USP32, FKBP10, SLC5A2, SH3BP2, C2orf81, PCNX3, NCDN, KIAA1614, CCDC177, USP40, SLC44A4, SH2D4B, CPNE7, ATP5F1A, ECI2, F12, TRIM15, DZIP1, PKDREJ, KIF17, LAMB3, SBSPON, GNG7, MICAL3, TSPYL1, ASCL2, HOXA10, PARP8, B3GNT9, SOX6, C5orf24, TATDN2, HMX2, LRRC10B, VSX2, CREM, PRRT1, OLFM2, SLC16A8, LY6G5B, EVC2, SEMA6B, TRIM3, ALOX12, CDC42BPG, FADS2, ATP2A1, CNGB1, COMMD5, DUSP1, NEURL1, GPX3, GLB1L, TBC1D10B, CDK20, DHX37, SSC5D, MIB2, SLC25A10, CCDC87, ZIC2, SUSD4, C1QL1, H1-7, GNAL, KBTBD12, TRRAP, OLIG3, SYT17, ATAT1, RGS9BP, VPS29, LEMD3, SLC51A, CELF4, SLITRK5, FLNC, GALNS, UBE2I, CEP104, RGS12, ERRFI1, LRCH4, ABCB9, ZBTB22, DMRTA2, ZDHHC23, ARHGAP26, DEK, NT5DC2, CDC42BPB, GLRA1, GRM7, TNF, NFIB, MAP3K14, TXNRD1, LOXL1, HLA-C, BCL2L10, LDHA, STXBP2, ZNF22, RIPK4, OLA1, ERBB3, KRT40, PPT2, PFKFB4, TEX44, GPT, PIP4K2A, ZFP36L1, KLHL3, SLC25A24, RTP5, MTARC1, PSMA1, GTPBP8, TUBGCP2, SALL3, ZNF703, IGHMBP2, KLHL29, NRG3, GBX2, STARD13, SLC66A2, NFKBIA, PTGER1, MAF1, SIX6, TLN2, CD247, NEDD4L, ZNF644, ZNF605, DEFB135, ALX4, ST3GAL1, SPDYA, ITGB3BP, PTPRU, FGFRL1, PUM1, LRRC73, WDR81, KCNQ1, TONSL, ZSWIM6, INPP1, SRRM2, ATP11A, SSU72, SDHB, FAM217B, CCDC42, UNC93A, SLCO3A1, SERPINB13, TACC2, STMN1, PSORS1C1, ATG9A, SPECC1L, TTYH2, MKNK2, CCNL1, GLRX3, TTLL2, FOXF2, TERT, CCDC158, BANP, GET4, ZNF638, CAMKK2, ANTKMT, ZNF354C, STIMATE-MUSTN1, SCNN1A, KL, GJC2, ETV1, CSNK1D, CCN4, MDH2, HSP90AA1, VPS28, WBP2NL, LTK, CELSR3, RAPGEF3, SPATA18, CNTN4, RNF212, NAGPA, ATAD3A, ACP3, MUCL3, MEIS1, NKX2-3, AP2A2, HDGFL2, TENT4A, CYP26B1, ALOXE3, LRRC8B, HES1, LRRC74A, SPHK1, AGAP3, DLL1, MED18, LAMA5, SYTL1, MAGI3, DHX40, PRDM13, WNT9A, ACTN3, ARHGEF7, EPB41, ANKRD11, SHH, GALR3, DISP2, FOXO1, VMO1, KSR1, ASCL5, VARS1, DLEC1, RNF223, TRIM26, MESP1, ICAM4, NEK3, PYGO1, YBX2, KLF11, NPR3, SLC16A3, ECE1, OXT, BCR, TMEM163, SLC2A1, INA, ZBTB17, TXN2, IDUA, POU5F1, BRD2, ALX3, ZSCAN16, FARP1, RFC1, IL17RD, IFI44L, CPQ, B4GALNT3, EHMT1, LAMA3, GPSM1, PLD6, LIMD2, ALKBH5, CFAP73, DBN1, CELSR1, SEMA3B, DDX56, CHST3, CWC27, NR4A1, ZNRF3, TADA2B, DTX3L, MTAP, PROB1, SOST, TP53INP1, ARAP3, CFB, LY86, TTI1, METTL26, PDGFRA, GOPC, XPO7, DESI2, TWIST1, SCUBE3, CPLANE2, SLC22A8, HMCES, PNMA8B, PTK6, ARRDC5, ELF3, OR52B2, TAP1, SLC12A5, ARHGAP32, GNAS, ANO1, TRIB2, ABCC4, HPCAL1, IQANK1, FAM184B, CABLES1, SHOC1, TRAPPC9, ITPR3, WNT5B, ADHFE1, PDE9A, PAX9, C6orf47, SLC9D1, ASAP3, BMP8A, STK24, FAM110A, UTS2R, DYRK3, IRAK3, RAI1, EIF4G1, GTF2E1, CBX8, PRDM1, JAG2, ZNF598, POGZ, SBNO2, MBP, ABLIM3, PHRF1, HEPACAM, CD2BP2, CGREF1, NFIX, CAB39, RIMBP2, THUMPD2, SZT2, HMGA1, GFAP, MTA1, GARIN5B, AXIN2, CREB3L1, DOK3, INS, KLHDC4, REM2, ODC1, FFAR2, KCTD1, PRRT4, CENPA, HSPB6, ZNF132, MAFF, ANKRD53, GPC2, IL17RB, SGO1, NECTIN4, DRD4, RAB43, BICD2, C10orf88, MCCD1, MAST1, LTBP3, UBE3C, CSRP1, NFATC1, EMX1, CFAP100, IER3, OCA2, TMC2, ASL, SPINT1, TXLNA, TNK2, ITPKA, FBLN2, XRCC3, FAM221A, GP1BA, NELFA, ZNF879, BTNL8, CSTA, MED26, NPR1, SRP19, PDGFB, PTP4A2, SFRP2, GABBR1, DYRK1B, LY6K, MEPCE, GSC, IL32, ILKAP, GRM4, SOX9, HES6, ASPSCR1, EIF5, TIPE3, GIPC2, SEMA6C, GCAT, TIMP2, PHF20, PCDHGA8, HRAS, BMS1, XKR4, NSD1, SLC29A1, TMEM52, C1QTNF4, CDIP1, MN1, HEY2, SMC1B, GJB7, RANBP17, JMJD7-PLA2G4B, CTPS1, SLC39A14, PSD, CPSF1, GLIS1, ZFYVE27, TSPAN17, MEGF6, ZNF331, DHRS12, HLTF, OVOL3, RNF220, FGFR3, SERPINB5, BTNL9, IL22RA1, ITGB3, SUPT3H, LRRC20, ATF4, HEXB, RAD51C, ZSCAN31, PUS3, SYNE3, PPM1M, PFKP, SH3BP5, KLF6, FOXK2, CBS, MICB, SLC38A2, HNRNPF, LMNA, ULBP1, RHOBTB2, SLC25A41, HOXD13, C1QTNF12, ZNF581, GSE1, SRSF7, NFATC2, DNMT3A, DBX1, SRRM3, PDIA2, SNCB, YTHDF1, MICA, FBRSL1, CORO1B, CASZ1, SPSB1, FZD7, PRRC2A, SDC1, HHIPL1, PLA2G4E, SNTG2, LPCAT1, CCND2, PRSS36, FOXE3, TOMM20L, RASIP1, SLC35D3, ZSCAN30, TELO2, NANOS3, CABP4, SH2D3A, SPTBN5, TDRD9, UCK1, CHD5, GAREM2, CCND1, PDE4D, TESK1, E2F8, LHX9, LENG8, FBXO31, GPR62, MAPT, FOXP2, MXRA8, TGFB1I1, LRRK1, GPR135, SLC51B, CUX1, KASH5, VAMP3, LTBP4, LRRC4, HSPA2, MDGA1, FAM131B, CBARP, NOL10, CMIP, HLA-B, SULT2B1, TENM4, ASB2, NSD2, CYP26C1, SCD5, TLE3, PPP1R18, LRRC27, LMF1, MYOF, TK2, PRR12, RNF13, MC1R, SETD1B, PSMB9, DES, PPP1R16B, ANP32B, USP22, RPL31, ANK1, SIK1, ELL3, P2RX2, ADCY3, DOC2B, ADRB1, NOTCH1, B4GALT7, OGDH, DRAM2, PIGG, IHH, TNFRSF10A, TSPAN9, DHX30, HAGHL, GPR150, C1QTNF1, ZCCHC7, ARRDC3, MTSS2, TLX3, ALKBH6, COPS9, GFI1, ZDHHC7, TRHDE, TRAF2, PPP1R16A, RBCK1, XXYLT1, ADAMTS13, TSSK3, TLX2, MAEA, CCDC33, DCLRE1C, DKK3, GLS2, MAJIN, MFSD6L, PNMA8A, SRSF11, C10orf143, EIF4A2, RING1, FGFR2, WDR47, AGTRAP, ABTB1, RINL, ACSF2, RGS20, FAM43A, ZFTA, GALNT14, GNS, PTPN14, EML1, RAB11FIP3, UBALD1, DMRT1, EPHB2, BIK, GABRA6, GPR87, BAIAP2, RASSF1, PTPRN2, ZFPM2, EPB41L1, CRYBA4, MAP1LC3A, CLDN4, KYAT3, BHLHE40, DNAH11, CA7, CLPTM1L, UHRF1, MACROD2, HTR6, TBC1D8, CXCL17, GGACT, ADAMTS18, CELF6, RXRB, TCF21, SMAD6, SPATA13, SPPL2C, FNDC10, NR2F2, CABLES2, GRIN2C, GTPBP3, ARHGEF19, ZNF471, OTUD7A, TMEM92, TAF6, RRP1B, DNAAF5, OSTM1, LRRC52, INSM1, NECAB2, MAPK8IP3, RPTOR, PRKCA, TSHZ3, UCHL1, TRAF1, CCDC83, KAZN, TEX30, FAM76A, RTEL1, TRPM5, CEP131, SEC16A, ABCF1, MKX, GRB10, ALPG, SDF4, RARA, ANKRD34B, RPS6KA1, TRIM65, ESYT3, FBP1, DSCAM, SLC45A4, PLEKHG7, WNK2, BABAM1, GYPC, GNPTG, GSC2, CAMSAP1, ABHD16A, POU4F1, IFITM1, SCARB1, ATP8B1, LOX, CHCT1, BRF1, IRX3, MYO7B, MAD1L1, DLX4, HENMT1, WDR46, MPDU1, LRP5, TBR1, ABLIM2, AHDC1, UQCC4, RGS19, OTX1, NFE2L1, CTXN3, AEN, RALGPS1, RUNX3, KRT7, SYCE2, CCDC28B, OGFOD3, GOLT1A, DGKG, CGB8, CLK2, SNAPC2, USP2, HOXA11, SH2D4A, INTS1, H3-4, NGF, HIRA, MRC2, GLI3, BCL2L15, CIMIP1, TULP1, FAAP20, TSC22D4, PRKCZ, PHYHIPL, C8orf88, TAPBP, ZNF667, PLAGL1, DDX51, LHX1, PLEKHG1, MCM7, PRR5L, KDM2B, RPL23A, NR1H2, MUC4, HMX3, ZG16, CCDC74A, BRME1, ARPC1B, FAM53B, FXYD4, NRG2, AK4, RASL10B, P2RX1, PLEKHG5, FZD8, HPDL, SLC7A1, THOP1, ALDH1L1, SBF1, POFUT2, ALG6, B9D1, RBM4, PARD6A, LRRC61, SLC34A3, FZD9, KCNS1, CDIN1, HLA-DMA, OSR2, UNKL, BRSK2, ZNF311, AKR1E2, ZNF541, CIDEC, HYAL1, LCN9, BCL2L14, GEMIN7, PIEZO2, DERL3, LRRC45, LUC7L3, PAQR6, KAZALD1, GTF2H4, FOXL1, PHPT1, MORN1, MAP3K6, JAKMIP3, BRD9, CTSA, PLXNB2, SCGB2A1, KCNK3, YPEL3, VPS52, FRRS1, TNFAIP8, USP14, DST, CRBN, FSTL3, PNLDC1, SAXO5, BOP1, PLCXD2, MAP3K11, SDK1, CEND1, LRRC58, TGM3, LZTS1, VHL, LY75, PNMA1, LRFN2, SALL4, IL4I1, SLC41A3, HLA-DMB, NADSYN1, POU6F2, BAHCC1, ID3, NHSL3, RNF225, HSPA1B, PIDD1, ZNF296, FOXRED2, RYR1, ITGB7, TCF4, FNDC11, TIPE1, AGPAT4, SPATS2L, DLL3, SLC12A4, C5orf63, HOXC11, DLX1, TNFRSF1B, PLXNA1, UBE2V2, SLC26A5, CHFR, COA3, DHX16, AKAP10, MED27, RBP5, NUDT14, FAM20C, PPM1F, FHL2, SKOR1, PRR18, WDR86, SHCBP1L, PAQR9, CYP4F12, PPM1N, FOXK1, CHRD, CACYBP, MYO15A, CES4A, NXPH4, PDCD1, SCN2B, PEX10, CYP27B1, USP4, FOXI1, GCK, CBX4, ARHGAP23, MEIOC, EIF2B3, TSPAN4, ACY3, SPATA31E1, BTBD8, GRIN2A, HIPK2, CD83, HOXA3, MUC5B, KIF2A, CDH20, FGFR4, ADGRF1, RECQL5, RUVBL1, ADNP, SASH1, PITX1, ENTPD8, AGPAT1, PTPRE, PARP16, CTBP1, PLEKHN1, ITPRIPL2, TBC1D13, LIPH, CROCC, CLCN7, MAGI1, CCNI2, CELSR2, ZNF750, ZNHIT2, TIMM29, SEH1L, CCL28, KCNA7, CETN3, ADAMTS6, DFFB, SEC22A, ENKUR, F7, EYA4, TMEM216, NEFH, CIART, ZPBP2, NSMF, COL23A1, SFT2D2, GIP, RNF2, ADCY5, B3GALNT1, EMILIN2, FKBP5, ZFP36L2, ARK2C, CHLSN, RAB4A, ZNHIT3, IFNL4, CDK5R1, HOXD8, SMTN, SGK1, DZIP3, NDST1, ZNF280D, HLA-F, PLLP, CRYL1, SLC9A5, SPEN, BRD4, TRIP13, PRR19, SNN, CYB561D1, NR3C1, SEMA3G, ZFYVE21, SMARCD2, ATXN10, ALOX12B, M1AP, BAIAP2L2, CCDC68, XAB2, IKZF3, SLC15A3, NKPD1, EZH1, RASSF5, NRBP1, SNAI1, SLC35G2, TWIST2, WNT5A, TGOLN2, SGPP2, CCDC85C, CCR10, DPF1, PTGER2, TMEM235, TLR5, TYMS, MFHAS1, SLC12A7, IL6R, CD6, FOXA1, IER5, HTRA1, TBX4, MTCL1, PHACTR1, DCUN1D2, DLX2, C11orf16, FBXL8, KCNAB3, PRIMA1, PIM3, CD74, EFCC1, NKX2-4, CTDSP1, EXOC3L1, CASP2, EGR2, MAN2A2, RNF186, AGO2, APOLD1, WDR90, RGS17, MEOX1, RYK, BMP8B, CYB5R2, TRIM71, E2F6, DCAF4, ATRIP, COL6A1, ZFR2, MED31, WHR1, ROBO2, DMPK, SAMD14, KCND3, SH3PXD2A, SMG9, MALT1, PTPRF, KLHL35, PHF1, PODXL2, PPFIA1, NODAL, GNB2, SLC45A1, VAMP8, ZIC5, PDXK, THAP3, REC8, RBM4B, ST6GALNAC1, RUNX1, DDR1, TENM2, UTP4, SLC10A6, SYT8, CDK2, TMEM185B, FSCN1, RPA2, TNRC6C, ATP6V0B, SORCS2, KLHL17, QTMAN, FOXD3, FOXC1, CALML4, IRX5, GATA3, EFHD1, GUCY1B1, SARS2, GPR153, CD248, AHCYL2, ADGRA1, SRGAP3, IRX4, CLYBL, SLC27A2, DAZAP1, EHD2, SEC24C, SCRIB, KCNG1, KBTBD11, PON1, TNNT3, ADGRL2

Column: 13073_2017_419_MOESM8_ESM.xlsx-DMRs-neck-name
Caption: 4 and 5 and in each stratified organ group (Additional files 6, 7 and **8**)  Differentially methylated regions in neck. (XLSX 130 kb)
Genes (501): MKX, TUBB2A, CRACDL, ZNF304, CACNB2, FMO4, CAPS2, TOX2, ZNF34, VMA22, ASB10, ZNF235, RORA, TNRC6C, MSX1, IRX6, SLC1A3, ZFHX3, SSU72, CALCR, F2RL1, COL11A2, GHR, GPS1, ADAMTS18, SPACA7, JAKMIP1, MYT1L, ZNF678, ZNF736, UHRF1, ECHDC3, PTHLH, TCHH, FMO1, TRIM41, ZNF273, ELFN1, EOMES, UXS1, NTM, GALK1, SCAND3, MAS1L, LDHD, NGFR, ANG, PLA2G2D, PCDHGA1, ITIH5, CELF2, TACC2, MYOM2, CRMP1, ALK, RAD21L1, F12, NLRP3, OBSCN, BCL3, NAA60, PIGH, FANCF, EDIL3, RPL39L, CSMD1, HAND2, SLC16A7, CFAP126, DDX5, SENP7, HDAC4, CXXC5, FGFRL1, DDAH2, FOXRED2, MFSD1, DLGAP2, PPP1R9A, MYH10, GNL1, FYRD1, ARB2A, TSPAN5, HS3ST3B1, C4orf33, BBS2, CADM1, FLRT2, PEX10, BOLA1, GSE1, FRMD5, CHST9, TG, RNF180, STUB1, GFI1, SLC7A11, ATCAY, BUD13, IRX3, RPL31, ADAD2, NCAM1, CLUH, NRG1, KCNJ12, DPP7, TBKBP1, WDR90, PAX1, COL19A1, TRIM59, RSPO2, COX4I1, ANKRD11, LRP1B, DCHS2, DLX5, INPP5B, CADM2, SKIC2, WDR46, RAG2, SULF1, HOXC11, SH3PXD2A, PCTP, PDP1, TGM2, KCNJ6, ZNF561, C10orf88, FGF5, COL4A1, RGR, CBFA2T3, PDZRN3, ZNF704, B3GALT6, NDUFA13, SPNS3, SUMO1, SORCS2, EFCC1, ZNF471, CCDC60, DNAH9, ONECUT1, DHX37, NPY1R, BMP3, EIF4ENIF1, TMEM259, ADAMTS5, RUNX1T1, TMEM168, SNCG, AADAT, WDR1, BARX2, EDNRA, RAP1GAP2, TRDMT1, RANBP17, SCUBE2, WNT5A, ASB8, SNAP91, LRP5, ST8SIA6, C2CD4B, TRIM55, MAF1, LRRN1, ZNF35, ZNF30, CCDC174, HLA-B, PFKL, HLTF, ADRA1A, BRINP2, PRMT2IP, SAMD5, DSN1, ALX4, ZNF566, DENND1B, ZNF804A, FAM53B, FAR2, ZNF211, UTS2R, SLC40A1, PFKP, ADH1B, ST8SIA4, YPEL1, PON2, WFDC1, ADM, ST6GAL1, GPR148, TEX35, NKX2-1, KCNF1, TOX, ZNF362, EBF1, GABRB2, TBCD, MUSTN1, ZNF114, RNF44, KCNA1, TSHZ3, PTPRO, INPP5F, GTF3C1, LMF1, GPR61, ASPSCR1, STAG3, CCDC126, ADM2, FREM2, EZR, TSSC4, TERB1, ENPP6, DNAAF3, HPGD, CDH2, ZNF513, HOXB9, LMOD1, MSX2, SH3GL3, PTPRN2, KIF6, SLC1A6, TRIM34, CCDC177, TRIM65, IRX4, TNK2, AOAH, BIRC3, MYEOV, BUB3, PAG1, SLC18A2, HOXB7, COL13A1, HS3ST1, ID1, ALKAL2, C19orf81, CSMD3, DHX30, HOXB4, PDX1, DPP4, CELF4, KREMEN2, PHYHIPL, MEF2C, EYA4, VARS1, GPR25, HTR1E, SYMPK, PPARGC1A, C11orf87, ZDHHC8, GALNT3, NCOR2, HPSE2, STPG2, NELFA, NR2F2, FBXL18, FRZB, TLX2, BCR, RFX6, TUBGCP6, SAXO5, ARHGAP39, HOXA6, XKR4, CCDC39, TAFA2, ZNF587, USP22, KCNS1, CPNE8, NHSL3, TMEM161B, BCAN, SLC35G1, PPARG, SHISA3, TBC1D20, PHOX2A, MLC1, DGKG, GPC6, KDM6B, LTF, NEFL, KLHDC4, OR12D3, RAB4A, ILF3, ZNF541, PRMT8, ARFGAP3, PAX9, NHLH2, PRRC2A, GULP1, CPTP, FOXF2, GRIN2A, DRD2, TMEM91, ATOH1, CDHR3, POU3F3, PITPNM3, KLHL35, SPTBN2, TFCP2L1, RGS6, ZFP28, MAPRE2, F5, CHL1, F2R, DCN, RHOU, H4C8, B4GALNT3, TMEM132E, COTL1, ZNF667, TFDP1, CLIC1, SPOCK1, TMEM144, RGS14, DAXX, CALCA, UQCRB, SMAD2, RBM24, LIX1, PLEC, SERPINE2, PKDREJ, CCN4, UBTF, INSYN2A, CD86, CHST4, NSG2, SLC44A5, F10, PCDH18, TPCN2, WBP2NL, MSANTD4, CLDND2, ANKK1, PCED1B, SLFN12L, PLXNA4, POU4F1, DCLK1, RXRG, BOLL, ESM1, AKAIN1, WNT7B, FAM78B, FRMD4A, FGF1, PAM, ZNF502, TRIM68, RGS7BP, MRAP2, BSX, EVC, ZFP3, SLC30A10, GPC5, OR2H1, CREB5, PREX2, FKBPL, BOLA2, IRX2, CUX1, VEGFC, CMIP, TMEM154, RUNX3, STC2, DNAJC6, LPAR2, EEF2, EXOC3L2, VENTX, DHX40, RXRB, VNN1, OPCML, ARPP21, HMX3, ADGRD1, CRYBG2, AGAP3, TRIM40, CSMD2, SEMA4C, RIN2, ARHGEF4, FOXK2, CXCL14, MAJIN, DKK1, ODAD2, KATNAL2, STK32B, PEX6, FSTL5, KCTD8, ADPRHL1, SOCS2, MAP2K2, NLGN1, CPEB2, DNM3, RAB37, IGFLR1, SORL1, PDGFC, DACH1, ZNF709, CFAP100, TRAPPC12, CHST1, KCNK10, VIM, SLC16A9, CCBE1, TRAF7, CTNNB1, INTS1, PRR5, SLC45A1, ESR1, CALCB, TNFRSF25, RAX, FABP5, RHBDF1, ST6GAL2, TET1, MUL1, ELMO1, SOX30, NEK3, ABTB3, LIMD2, PATE4, HSPA2, MINDY1, SYNGR3, FASTK, DYNC1I1, RCN1, NRG2, NAV1, NEGR1, KIFAP3, EMX2, EGFL8, ITGB4, LRRC20, TNK1, HOXB3, SLC52A3, GLYATL1, ANO4, COL26A1, GATD3

Column: 13073_2017_419_MOESM3_ESM.docx-0-9_common_elements_in_HPV_hypermethylated_genes_and_HPV_hypermethylated_genes_in_Degli_Esposti_et_al
Caption: the platforms, we comprehensively included all the genes mentioned in each paper (Additional file **3**)  Published methylation signatures in HNSCCs. Ad hoc pathway analysis of common hyper- and hypomethylated sites. (DOCX 29 kb)
Genes (9): SYN2, PCDH10, ELMO1, MSX2, PITX2, HTR1E, CRMP1, CDH8, PCDHB11

Column: 13073_2017_419_MOESM3_ESM.docx-1-Genes_whose_methylation_is_correlated_with_survival_higher_methylation_worse_survival
Genes (12): LMO2, ALDH3A1, TAP1, CA7, ASB2, IGDCC4, SPOCK2, TNFAIP2, MESP1, GABRA5, GATM, CDKN1A

Column: 13073_2017_419_MOESM3_ESM.docx-2-33_common_hypomethylated_CpGs_in_HPV_virus-integrated_and_hypomethylated_DMPs_in_HPV_Degli_Esposti_et_al_1
Genes (16): RASGEF1A, UPP1, HLA-DMB, MAST4, OTULIN, TBCB, MAPRE2, ZNF576, SVIL, SEMA6A, C11orf16, CSRNP3, ENPP6, CACNB4, STC1, EDIL3

Column: 13073_2017_419_MOESM3_ESM.docx-2-33_common_hypomethylated_CpGs_in_HPV_virus-integrated_and_hypomethylated_DMPs_in_HPV_Degli_Esposti_et_al_2
Genes (21): CSRNP3, TBCB, C11orf16, BHLHE22, ZNF576, EDIL3, NR2E1, OTULIN, FAF1, STC1, MAPRE2, SVIL, MAST4, HLA-DMB, SEMA6A, IRX4, ENPP6, UPP1, CACNB4, SESN3, RASGEF1A

Column: 13073_2017_419_MOESM3_ESM.docx-3-Unnamed_0
Genes (8): CCNA1, STAT5A, CDH11, RUNX1T1, GRB7, VAMP7, TUSC3, RASSF1

Column: 13073_2017_419_MOESM3_ESM.docx-3-Unnamed_1
Genes (6): JAK3, SPDEF, STAT5A, MGMT, RASSF1, ESR2

Column: 13073_2017_419_MOESM3_ESM.docx-4-Hypomethylated_in_HPV
Genes (9): SOX1, PROX1, ALDH1A2, WIF1, FKBP4, OSR2, GDNF, IRX4, GFRA1

Column: 13073_2017_419_MOESM3_ESM.docx-4-Hypermethylated_in_HPV
Genes (9): IRX4, GFRA1, SOX1, BDNF, HOXA13, TBX5, GRIA4, GATA4, EOMES

Column: 13073_2017_419_MOESM3_ESM.docx-5-Hypermethylated_in_HPV
Genes (20): CUX2, GPLD1, NEFM, SLC18A3, ALX4, CTNNAL1, ADRA1D, CADM1, IL19, TRAM1L1, PLOD2, PDX1, FBXO39, GALR1, GABRA4, HOXA7, MME, ZNF549, CDKN2A, SLITRK3

Column: 13073_2017_419_MOESM3_ESM.docx-6-Genes_commonly_hypermethylated_across_the_3_organ_groups_at_gene_level_not_CpG_level
Genes (33): KIAA1217, CDH8, MSX2, CACNB2, CTNND2, PCLO, ADARB2, MYT1L, DNAJC6, CDX2, ROBO1, PTPRN2, CALCR, CDH18, CAPS2, PREX2, SORCS2, COL6A5, FRMD4A, ST8SIA4, ZNF304, CSMD3, GPC6, OTP, SLC52A3, RBAK-RBAKDN, TRIM55, KCNA1, CADM1, A2ML1, SCAND3, ALG10, ZNF235

Column: 13073_2017_419_MOESM3_ESM.docx-7-Genes_commonly_hypomethylated_across_the_3_organ_groups_at_gene_level_not_CpG_level
Genes (36): GJC2, OTUD7A, KCNQ1, ADNP, COX6A2, YPEL1, FOXRED2, ISL2, CCDC177, C10orf88, KLHL35, RAD9B, B3GALT6, SMC1B, IL4I1, MDGA1, SOX30, TLX2, ZNF280D, NTN1, BOLA1, RPL31, YDJC, ARFGAP3, RGS14, CARD9, ZNF541, TBCD, CDC42EP5, FZD5, HIF1AN, IRX3, SYNGR3, MMP17, STK3, SEH1L
